Source: Rummagene, which extracts columns of genes from supplementary tables. Genes are given as human symbols even where the study used another organism, and not in the table's order.

Genes (5): CP, DMPK, NRG1, OCA2, SGCA
Column: 11250_2019_Article_1989.nxml--Parameter
Caption: The DM contents of the browse plants were in the range of **2**  Chemical composition of the leaves of experimental fodder species (gkg−1 DM except for DM which is gkg−1 fresh leaves)A. africanaDMCPAshNDFADFADLCaP

Paper: PMC7040051
